Paper: PMC7523332
Gene lists read by software from the paper's tables and supplementary files (Rummagene). Names were converted to human gene symbols, whatever the organism studied; row order is not kept.

Column: 13073_2020_776_MOESM2_ESM.xlsx-Table_S2-Table_S_Top_20_signature_genes_for_each_cell_type_identified_from_scRNA-seq
Caption: data for PDAC patients were obtained from International Cancer Genome Consortium (ICGC) database (release **2**)  Additional file 2. This file contains Supplementary Table S2 which lists the top 20 signature genes for each cell type identified from scRNA-seq
Genes (50): HTRA3, EMILIN1, FGF7, SFRP4, SULF1, TCF4, PDGFRB, SFRP2, CDH11, TIMP3, FAP, PRELP, MXRA8, MMP2, CTSK, COX7A1, IGFBP5, COL10A1, CLEC11A, SPARCL1, CCDC80, COL6A2, COL11A1, FRZB, COL5A1, COL4A1, C1S, COL5A2, MFAP4, ANTXR1, ISLR, FBLN1, SPON2, APOD, FBN1, KAT2B, AEBP1, FBLN2, FSTL1, COL6A3, THBS2, PRRX1, C1R, THY1, GGT5, BGN, PCOLCE, COL4A2, DCN, ASPN

Column: 13073_2020_776_MOESM2_ESM.xlsx-Table_S2-Unnamed_1
Genes (48): MFAP2, GREM1, COL8A1, COL11A1, COL5A2, COL5A1, LOXL2, DSG2, MXRA5, SUGCT, EPYC, ACKR3, KLF6, ITGA11, PLPP4, COL12A1, MMP11, DPYSL3, GJA1, ARL4C, MFAP5, THBS2, RUNX2, C5orf46, POSTN, SCUBE3, SULF1, IGFL2, COL10A1, CDH11, IGF2, PLAU, MMP14, INHBA, TMEM158, SCT, F13A1, LRRC15, PRSS23, GALNT1, FNDC1, SLC16A3, C1QTNF3, ADAM12, GJB2, BCAT1, SDC1, HTRA1

Column: 13073_2020_776_MOESM2_ESM.xlsx-Table_S2-Unnamed_2
Genes (49): CST2, C7, A2M, NFIA, ADH1B, FRZB, EPHA3, RARRES1, LXN, F2R, CYGB, ALDH1A1, MOXD1, KCNMB1, ABCA6, MFAP4, GSTM5, SLC29A1, CPED1, ITM2A, CD302, SFRP4, ABI3BP, SELENOP, RBP1, GPBAR1, SOD3, FBLN5, TMT1A, TGM2, HSD11B1, C16orf89, LTBP4, SCN7A, GPC3, TMEM100, ABCA8, APOD, INMT, CYP1B1, HSPB6, OGN, PTGDS, ENG, FXYD1, CTSC, TSHZ2, COLEC11, COL14A1

Column: 13073_2020_776_MOESM2_ESM.xlsx-Table_S2-Unnamed_3
Genes (49): CD37, HLA-DQA1, DCX, LAPTM5, RGS1, TYROBP, GMFG, CD1E, CD1A, LSP1, LST1, CD83, ALOX5AP, GPR183, JAML, CYTIP, HLA-DQB2, P2RY14, IRF4, STX11, CSF2RA, S100B, CD48, CD207, FCER1A, CD52, HLA-DOB, SLC18A2, CCL22, PLD4, MCOLN2, RUNX3, CD1B, CLEC4A, CORO1A, LCP1, HPGDS, FCGR2B, CLEC10A, PTPN7, SPI1, FCER1G, CST7, CD1C, HCLS1, LAT2, RNASE6, CLEC4F, IL22RA2

Column: 13073_2020_776_MOESM2_ESM.xlsx-Table_S2-Unnamed_4
Genes (49): CEACAM6, TSPAN8, VSIG2, TSPAN1, AGR3, TESC, TMPRSS4, SFTA2, SDCBP2, INAVA, S100A14, ERBB3, CTSE, CLDN7, ARL14, LSR, CYP3A5, LAD1, PKP3, AGR2, BICDL2, AMN, CXADR, KRTCAP3, TMC5, CDH1, LGALS4, ELF3, LIPH, CAPN8, ANXA10, PLA2G10, PLS1, CLDN18, FXYD3, MSLN, SMIM22, PRSS8, GPX2, MYH14, SYT8, RAB25, EPS8L3, MAL2, EPCAM, TMC4, OCLN, SLC44A4, EDN1

Column: 13073_2020_776_MOESM2_ESM.xlsx-Table_S2-Unnamed_5
Genes (45): FSTL3, COL7A1, ITGA5, SNAI2, SRPX, PDLIM4, ITGA10, KRT81, MT1A, CYP27C1, PLCXD3, EID2B, LYPD3, TGM2, MT1M, IGFBP6, SERPINE2, ANGPTL4, CAPRIN2, TMEM158, NT5E, APCDD1L, CAV1, PAF1, PLAT, TNC, MELTF, PAK4, PLEKHG2, PAEP, DKK3, KLHL4, HMGA2, SERPINE1, L1CAM, NPW, CHST3, LOX, TIMM50, DCBLD2, COL13A1, SYT12, RFX8, NTSR1, KRT14

Column: 13073_2020_776_MOESM2_ESM.xlsx-Table_S2-Unnamed_6
Genes (49): NOTCH4, IL3RA, FAM167B, AFAP1L1, GABRD, ROBO4, CLDN5, VWF, ESAM, ADGRL4, SHANK3, MMRN2, DIPK2B, PCDH17, NOVA2, CLEC14A, ERG, ARHGEF15, CD34, SHE, DLL4, EMCN, MYCT1, CALCRL, TSPAN7, F2RL3, ECSCR, TIE1, KDR, FLT4, HECW2, KANK3, PLVAP, GPR4, SOX17, S1PR1, FLT1, CD93, CCM2L, RASIP1, BCL6B, TM4SF18, PCDH12, RAMP2, CYYR1, CDH5, SOX18, RAMP3, ADGRF5

Column: 13073_2020_776_MOESM2_ESM.xlsx-Table_S2-Unnamed_7
Genes (50): SPI1, HCST, FYB1, AIF1, MS4A6A, TREM2, C1QA, LAIR1, CD53, C5AR1, MSR1, IFI30, MNDA, BCL2A1, C1QC, HLA-DQA1, PILRA, ITGB2, FCER1G, RNASE6, MS4A7, MS4A4A, FCGR2A, SLCO2B1, LST1, SLC11A1, FCGR3A, VSIG4, CLEC7A, CYBB, CD163, SLC16A10, LCP1, CSF1R, PLEK, HLA-DQA2, STIM1, ALOX5AP, OLR1, CD37, TYROBP, C1orf162, S100A9, FPR3, CD86, LILRB4, LY86, CD14, LAPTM5, EVI2B

Column: 13073_2020_776_MOESM2_ESM.xlsx-Table_S2-Unnamed_8
Genes (50): FOXP3, CD6, CD96, SIRPG, SIT1, CXCR4, PYHIN1, PTPRCAP, ICOS, CORO1A, RHOH, CXCR6, LCK, ZAP70, CD52, ZBTB32, ACAP1, SH2D1A, PTPRC, CD3E, CD247, TLR1, GZMM, RGL4, GZMA, PDCD1, GPR171, JAKMIP1, CD3G, CD48, CD27, CXCR3, CYTIP, P2RY10, SH2D2A, CD3D, TBC1D10C, CD2, CD7, TRAT1, SPOCK2, S1PR4, ITK, PTPN7, TIGIT, RUNX3, CD28, CD5, IL2RB, CTLA4
